Gene lists read by software from the paper's tables and supplementary files (Rummagene). Names were converted to human gene symbols, whatever the organism studied; row order is not kept.

Genes (6): NCF2, MIOX, CAV1, TNFAIP3, PCK2, ALB
Column: Table3.docx-0-id

Paper: PMC11860899
